Paper: PMC3217937 (part 5 of 20)
Source: Rummagene, which extracts columns of genes from supplementary tables. Genes are given as human symbols even where the study used another organism, and not in the table's order.

Column: 1756-0500-4-471-S5.XLS-sourceBatch660110-Breast_tumor_drug_sensitive_Chang_J_C_et_al
Caption: In the total of 7**5**  Additional file 5Table S4. 72 differentially expressed gene sets  Click here for file
Genes (2434): AAK1 AAMP AARS1 AATF ABCA2 ABCA4 ABCB10 ABCB6 ABCB8 ABCC10 ABCC3 ABCC5 ABCD2 ABCF1 ABCF3 ABHD14A ABHD5 ABI2 ABL1 ABL2 ABLIM1 ACAA1 ACADSB ACADVL ACHE ACO2 ACOX1 ACOX3 ACP1 ACP3 ACRV1 ACSM1 ACSM3 ACTA1 ACTB ACTG1 ACTL8 ACTN1 ACTN2 ACTN4 ACTR1B ACTR2 ACVR1B ACVR2B ACVRL1 ACY1 ACYP2 ADAM20 ADAM23 ADCY10 ADCY2 ADCY8 ADCYAP1 ADD2 ADD3 ADGRB3 ADGRE2 ADGRL3 ADH1A ADH5 ADIPOR2 ADRA1D ADRA2A ADRM1 ADTRP AFDN AFF2 AGAP2 AGGF1 AGXT AHCY AHCYL1 AHNAK AHSA1 AIFM1 AIM2 AIP AIRE AK4 AKAP3 AKAP5 AKT1 ALAS1 ALB ALDH3B2 ALDH4A1 ALDOA ALDOB ALG3 AMBP AMD1 AMHR2 AMIGO2 AMPD3 ANAPC5 ANGPTL7 ANK3 ANKRD26 ANKRD28 ANKRD34C ANKRD7 ANXA10 ANXA13 ANXA2 ANXA4 ANXA5 ANXA6 AP1G2 AP1S2 AP2B1 AP2S1 AP3B1 AP3B2 AP3S2 APEX1 APEX2 API5 APLP2 APOA1 APOB APOC1 APOD APOE APOH APOM APRT AQP1 AQP3 AQP4 ARAF ARC AREG ARF1 ARF3 ARF5 ARFGEF2 ARFRP1 ARHGAP1 ARHGAP26 ARHGAP33 ARHGAP35 ARHGAP45 ARHGAP5 ARHGDIB ARHGEF2 ARID1A ARID3A ARID5A ARID5B ARIH2 ARK2N ARNT ARPC3 ARPC4 ARR3 ARRB2 ARSB ART1 ART4 ARTN ASCC2 ASCL1 ASF1A ASIC1 ASIP ASL ASPHD1 ATF2 ATF3 ATG12 ATG13 ATG4B ATOSB ATOX1 ATP10A ATP10B ATP11A ATP11B ATP1B2 ATP2A1 ATP2B1 ATP2B4 ATP4A ATP4B ATP5F1A ATP5MC1 ATP5MC2 ATP5MF ATP5PD ATP6AP1 ATP6V0A2 ATP6V0C ATP6V0D1 ATP6V0E1 ATP6V1B1 ATP6V1E1 ATP6V1F ATP6V1H ATP8A1 ATP8A2 ATP8B1 ATP9A ATXN10 ATXN3 ATXN7 ATXN7L1 AVPR2 AXL AZIN1 B2M B3GNT3 B4GALNT1 B4GALT1 B4GALT6 B9D1 BAD BAG1 BAIAP2 BANF1 BAX BBX BCAM BCAP31 BCAT2 BCKDHB BCKDK BCL6 BCR BCS1L BDKRB1 BDKRB2 BFSP2 BGLAP BHLHE40 BHMT BICD1 BIK BIN1 BLCAP BLMH BLNK BLOC1S1 BLTP1 BLVRA BLVRB BLZF1 BMP10 BMP2K BMP3 BMP4 BMP6 BMPR1A BMX BNIP1 BPGM BPHL BPI BRAP BRD1 BRD2 BRD3 BRD4 BRD8 BRME1 BRS3 BSCL2 BTAF1 BTD BTG2 BTG3 BTK BTN3A2 BTN3A3 BTRC BUD23 C1QB C1orf105 C6orf62 C8G CA11 CA12 CA4 CA7 CACNA1B CACNA1F CACNA1H CACNA1S CACNB1 CADM3 CALCA CALCOCO2 CALCR CAMK2B CAMK2G CAMSAP1 CAP2 CAPN6 CAPN7 CAPNS1 CARD10 CARD8 CASP9 CAT CBL CBLB CBS CBX1 CBX6 CCDC93 CCL16 CCL17 CCL19 CCL2 CCL21 CCL27 CCNA1 CCNC CCND2 CCNE1 CCNF CCNG1 CCNG2 CCNH CCNO CCNT2 CCR1 CCR4 CCR7 CCRL2 CCT3 CCT7 CD151 CD160 CD19 CD1A CD1B CD1D CD1E CD37 CD3E CD3G CD5 CD52 CD63 CD68 CD80 CD83 CD84 CD8B CD9 CD99 CDC123 CDC25C CDC34 CDC37 CDC42 CDC42EP4 CDC45 CDH12 CDH15 CDH17 CDH22 CDH4 CDH6 CDIPT CDK11A CDK16 CDK2 CDK4 CDK5 CDK5R1 CDK6 CDK7 CDK9 CDKL1 CDKN1C CDKN2B CDON CDT1 CDV3 CEACAM3 CEBPA CEL CENPB CEP162 CEP43 CEP68 CETN2 CFAP410 CFD CFDP1 CFHR4 CFTR CGGBP1 CHD5 CHD8 CHEK1 CHGA CHMP2A CHN1 CHPF CHRD CHRNA1 CHRNB3 CHRNB4 CHRND CHST10 CHST15 CHST3 CHUK CIB1 CIITA CIRBP CITED1 CKS2 CLC CLCN1 CLCN4 CLCN5 CLCNKA CLDN14 CLDN18 CLDN7 CLDND1 CLEC16A CLEC4M CLIC1 CLK1 CLK2 CLK3 CLN3 CLPP CLPTM1 CLTB CLUL1 CMKLR2 CNN1 CNOT3 CNP CNPY2 CNPY3 COA1 COASY COG2 COL17A1 COL2A1 COL6A2 COMMD4 COMP COMT COPA COPE COPS7A COQ9 CORO1A COX11 COX20 COX5B COX6B1 COX8A CP CPLX2 CPNE1 CPQ CPSF4 CPZ CR1 CRABP1 CRADD CRAT CREB1 CREB3 CREB3L1 CRELD1 CRHR2 CRIP2 CRIPTO CRK CRTAM CRTC1 CRX CRY2 CRYBB3 CSHL1 CSK CSNK1D CSNK1G2 CSNK2A1 CSPG4 CSRP3 CST6 CTAG2 CTBP1 CTH CTNNA1 CTR9 CTSC CTSD CTSF CTSH CTSK CTSL CTSO CTTN CUL1 CUL4B CXCL5 CXCR1 CXCR2 CXCR5 CYB5A CYB5B CYBA CYC1 CYFIP1 CYFIP2 CYLC2 CYP11A1 CYP19A1 CYP1A1 CYP1A2 CYP26A1 CYP2A7 CYP2C19 CYP2C9 CYP2F1 CYP3A4 CYP3A5 CYP3A7 CYP4F12 CYTH2 CZIB DAD1 DAGLA DAP3 DAXX DBI DCAF11 DCAF7 DCAF8 DCLRE1A DCTD DCTN3 DDAH1 DDAH2 DDB1 DDB2 DDIT4 DDN DDOST DDX18 DDX19B DDX23 DDX27 DDX39A DDX39B DDX3Y DDX49 DDX51 DDX52 DECR1 DENND2B DENND4B DGAT1 DGKG DGUOK DHRS1 DHRS12 DHRS2 DHX15 DHX34 DHX8 DIAPH2 DICER1 DIMT1 DIPK1A DISC1 DLC1 DLEC1 DLST DLX5 DMAC2L DMWD DNAH9 DNAJA2 DNAJA3 DNAJB12 DNAJB2 DNAJB6 DNAJC8 DNASE2 DNM3 DNPH1 DOCK1 DOCK3 DOLK DPAGT1 DPM2 DPYD DPYS DPYSL4 DRAP1 DRC3 DRD4 DSCAM DSG1 DSG2 DST DTNA DUS4L DUSP11 DUSP5 DUSP8 DUX1 DVL3 DYNC1I2 DYNC1LI2 DYRK1A E2F1 E2F4 E2F6 EAPP ECH1 ECHS1 ECI1 EDA EDN2 EDN3 EDRF1 EEA1 EEF1A1 EEF1D EEF1G EEF2 EFCAB14 EFHD1 EFNA2 EFNA3 EFNB1 EFR3B EGR1 EIF1 EIF2AK2 EIF2B5 EIF2S3 EIF3B EIF3G EIF3I EIF3K EIF4A1 EIF4A2 EIF4A3 EIF4B EIF4G1 EIF5A EIF5B EIF6 ELAVL2 ELAVL3 ELF1 ELF5 ELL ELL2 ELOA ELOB ELP4 EMC1 EMD EMG1 EMID1 EML2 EMP2 EMP3 ENG ENO1 ENOX2 ENPP1 ENSA ENTPD5 ENTPD6 EP400 EPHA3 EPHB1 EPHB4 EPHX1 EPM2A EPOR EPRS1 ERBB3 ERBB4 ERCC1 ERCC2 ERCC3 ERCC4 ERF ERG ERGIC3 ERLIN1 ERLIN2 ERP29 ERVW-1 ESR1 ESRRA ESYT1 ETHE1 ETV3 EWSR1 EXOC6B EXOSC2 EXT2 EXTL1 EZH1 F13B F2RL1 F2RL3 FABP5 FADD FADS1 FAH FAIM2 FAM149A FAM161A FAM168B FAM32A FAM3A FANCL FARS2 FARSA FAS FASLG FAU FBL FBP1 FBXL14 FBXO21 FCGRT FDPS FEN1 FER FES FETUB FEZ1 FGA FGD1 FGF12 FGF18 FGF4 FGF5 FGF7 FGFR1 FGFR2 FGL2 FHIT FIBP FIG4 FKBP1A FKBP2 FKBP4 FLG FLII FLNA FLT3LG FLT4 FN1 FNDC3A FNTA FNTB FOLH1 FOLR1 FOLR3 FOSL2 FOXA2 FOXC2 FOXD1 FOXD2 FOXE1 FOXG1 FOXI1 FOXN3 FPGS FPR1 FPR2 FPR3 FRAT2 FRY FSCN2 FSHR FTH1 FTL FUBP1 FUBP3 FUCA1 FUS FUT1 FXYD3 FYN FZD2 FZR1 GAA GAB1 GAB2 GABARAP GABBR1 GABPA GABRA3 GABRA5 GAD2 GALE GALNT18 GALNT3 GAMT GAPDH GARRE1 GAS6 GAST GATA1 GATA2 GATA6 GATAD1 GCHFR GCM1 GDF15 GDF5 GDI2 GEM GET3 GHRHR GLA GLB1 GLB1L2 GLP1R GLUD1 GLUD2 GMDS GMPR GMPS GNA11 GNAI3 GNAS GNAT1 GNB1 GNB2 GNB3 GNB5 GNL1 GNLY GNRHR GNS GOLGA2 GOLGA3 GPA33 GPD1L GPD2 GPKOW GPR137B GPR39 GPR4 GPRIN2 GPS2 GPT GPX1 GPX4 GRAP GRIA1 GRIA3 GRIK1 GRIK2 GRIN2B GRIN2C GRIP1 GRIP2 GRK2 GRM1 GRM2 GRM3 GRM5 GRM7 GRN GSK3B GSN GSS GSTM3 GSTM5 GSTO1 GTF2H2 GTF2H4 GUCA1A GUCA1B GUCY2F GUK1 GUSB GYPB GYPC GYS1 H1-0 H1-10 H1-3 H2AC12 H2AC15 H2AC16 H2AP H2BC11 H2BC13 H2BC14 H2BC15 H3-3B H3C4 H4C13 H4C9 HADHA HAGH HAL HARS2 HAS2 HBZ HCN4 HDAC3 HDDC2 HDGF HDLBP HECW1 HESX1 HEXA HEXIM1 HGD HGF HHLA1 HIBCH HIC2 HIF1A HINT1 HIPK2 HIRIP3 HLA-DMA HLA-DOA HLA-DOB HLA-DQB1 HLA-F HLA-G HLF HMBS HMG20B HMGCL HMGCS2 HMGN2 HMGN4 HMGXB3 HNF1A HNF4A HNMT HNRNPA1 HNRNPA3 HNRNPD HNRNPK HOMER1 HOXA9 HOXB5 HOXB6 HOXC6 HOXD1 HOXD3 HP HRAS HRC HSD17B1 HSD17B10 HSD17B4 HSD17B8 HSP90AB1 HSP90B1 HSPA1A HSPA1L HSPA2 HSPA4 HSPA6 HSPA8 HSPA9 HSPB1 HSPB3 HSPG2 HTATIP2 HTN3 HTR1E HTR3A HTR4 HTRA1 HUWE1 HYAL3 IBSP ICA1 ICAM1 ICAM2 ID1 IDE IDH3A IDH3B IDH3G IDI1 IDO1 IDS IFI27 IFI35 IFI6 IFITM3 IFNA2 IFNA5 IFNA8 IFNGR1 IFRD1 IFT27 IGBP1 IGF1 IGF1R IGF2BP3 IGFBP1 IGFBP2 IGFBP5 IGFBP6 IGFBP7 IGL IGSF3 IHH IK IKBKB IKBKE IL10 IL12A IL12B IL12RB2 IL13RA1 IL1B IL1R2 IL1RAP IL2RA IL4 IL5RA IL6 ILF3 ILK IMP4 IMPDH2 IMPG1 ING3 INHBA INPP1 INPP4A INPP4B INPP5F INS INSIG2 INSL4 INTS3 IP6K1 IPCEF1 IPO8 IPO9 IQCK IQSEC1 IQSEC3 IRF3 IRF4 IRF5 IRF6 IRF9 IRS2 IRX5 ITGA2 ITGA2B ITGA9 ITGAX ITGB3 ITIH1 ITPK1 ITPKB IVD IZUMO4 JADE2 JAK1 JAK3 JAKMIP1 JMJD6 JRK JRKL JUNB KAT5 KAT8 KBTBD2 KCNA1 KCNA5 KCNAB2 KCNB2 KCNC4 KCND1 KCND3 KCNG1 KCNH2 KCNJ1 KCNJ13 KCNK3 KCNMA1 KCNQ1 KCNS1 KCNS3 KCNV2 KCTD20 KCTD7 KDM1A KDM2A KDM5A KDM5D KDM7A KEL KHNYN KIAA0753 KIAA0930 KIF17 KIF1A KIF1C KIF21B KIF22 KIF3A KIF3B KIF5A KIF5C KIR3DL1 KLF10 KLF12 KLF4 KLF6 KLHDC3 KLHL25 KLHL4 KLK2 KLK3 KNG1 KPNA3 KRAS KRIT1 KRT1 KRT10 KRT12 KRT14 KRT19 KRT2 KRT34 KRT6A KRT7 KRT8 KRTAP26-1 LAGE3 LAIR2 LALBA LAMB4 LARGE1 LCK LCMT2 LCOR LDAF1 LDHA LDLRAD4 LDOC1 LECT2 LEPROT LGALS1 LGALS3 LGALS4 LGALS9 LGI1 LHX1 LHX2 LILRA3 LILRA4 LILRB5 LIMS1 LIN37 LIPA LIPE LIPT1 LITAF LMAN2 LMNB2 LMTK2 LOXL1 LPCAT1 LPCAT4 LPIN2 LPO LRBA LRCH1 LRPAP1 LRRC23 LRRC37A2 LRRC37A3 LRRC41 LRRFIP1 LSM14A LSM4 LSM6 LSM7 LTA LTA4H LTK LY6D LYN LYST LYZL6 M6PR MACF1 MACIR MAD2L1BP MADD MAEA MAG MAGEA12 MAGEC1 MAGED2 MAGI2 MAGOH MAK16 MAN2C1 MANF MAOB MAP2 MAP2K1 MAP2K6 MAP3K4 MAP4 MAP4K5 MAPK14 MAPK3 MAPK4 MAPK8 MAPKAP1 MAPKAPK2 MAPKAPK3 MAPT MARF1 MARK2 MASP1 MAST1 MAST4 MAT1A MAT2A MATN3 MAU2 MAX MBD1 MBNL2 MBTPS1 MBTPS2 MCAT MCC MCCC2 MCF2L MCM4 MCM5 MCM7 MDC1 MDK ME3 MED13 MED6 MEF2C MELTF MET METAP1 METTL3 MFAP2 MFAP3 MFAP4 MGMT MGP MGST3 MICA MIF MIPEP MKI67 MKNK1 MLANA MLH1 MLXIP MME MMP16 MMP20 MMS19 MOB1A MOG MPDU1 MPG MPHOSPH9 MPO MPP2 MPPED1 MPV17 MPZ MPZL2 MR1 MRAS MRE11 MRNIP MRPL12 MRPL23 MRPL28 MRPL9 MRPS12 MRPS27 MSH2 MSH3 MSH4 MSR1 MSX1 MTA1 MTCP1 MTG1 MTMR1 MTMR2 MTMR3 MTMR7 MTMR9 MTUS2 MTX1 MUC1 MUC2 MUC3A MUC4 MUC5B MVD MXD4 MXI1 MYB MYBL2 MYBPC1 MYBPC2 MYBPH MYC MYCBP MYCL MYDGF MYF6 MYH15 MYH2 MYH6 MYL1 MYL2 MYL3 MYL4 MYL5 MYL6 MYLK MYO1A MYO1E MYO7A MYOC MYOD1 MYOZ3 N4BP2L2 NAAA NADK NAGLU NALF2 NAP1L1 NAP1L4 NAPA NAPG NASP NBEAL2 NCAM1 NCAPD2 NCKIPSD NCLN NCOA2 NCOA3 NCR1 NDEL1 NDST2 NDUFA6 NDUFA7 NDUFAF1 NDUFAF3 NDUFB7 NDUFB8 NDUFS2 NDUFS6 NDUFS7 NDUFV1 NDUFV2 NECAB3 NECAP1 NECTIN3 NEDD4 NEDD8 NEFL NEFM NEMF NEU1 NEU3 NEUROG3 NF1 NF2 NFASC NFAT5 NFATC1 NFATC3 NFATC4 NFE2L1 NFE2L2 NFIC NFKB1 NFKB2 NFRKB NHERF1 NHLH2 NHP2 NIPAL3 NISCH NIT1 NKTR NKX2-2 NLGN4Y NME1 NME3 NME4 NMT1 NOAZFP NOL4 NOL7 NOP2 NOS2 NOS3 NOTCH2 NOX1 NPHP4 NPIPB15 NPR3 NPRL2 NPY2R NQO2 NR1H3 NR2E1 NR2F1 NR2F6 NR4A1 NR4A3 NRCAM NRG1 NRG2 NSD2 NSF NSFL1C NTHL1 NTRK2 NTRK3 NUBP1 NUDT1 NUDT21 NUMA1 NUMB NUP214 NUP98 NUTF2 NVL NXF1 NXPH2 NXPH3 OAZ1 OBSL1 OCEL1 OCM2 OCRL ODC1 OGG1 OGT OLIG2 ONECUT2 OPCML OPRD1 OPRM1 OR2H1 OR2J2 OR7E24 ORC5 OSGEP OSGIN2 OSM OTC OTUB1 OXA1L P2RX1 P2RX3 P2RX4 P2RX7 P2RY10 P4HB PABPC1 PABPN1 PAFAH1B1 PAFAH1B3 PAGE4 PAIP2B PAK3 PANK3 PAPPA2 PARD3 PARK7 PARP3 PARP4 PATZ1 PBX3 PCBD1 PCBP1 PCBP2 PCBP4 PCCA PCDH1 PCDH9 PCDHGB4 PCGF3 PCM1 PCMT1 PCNX2 PCP4 PCSK5 PDAP1 PDCD1 PDE3A PDE4A PDE4DIP PDE6D PDE6H PDGFRL PDIA4 PDK2 PDLIM1 PDLIM5 PDX1 PDXK PEMT PER1 PEX1 PEX12 PEX13 PEX14 PEX5 PEX6 PFDN5 PFDN6 PFKFB2 PFKFB3 PFKL PFKM PGAP2 PGAP4 PGK1 PGM3 PHACTR2 PHB1 PHB2 PHF20 PHKA1 PHKG2 PHTF1 PHTF2 PI15 PI3 PI4KB PIAS4 PIEZO1 PIGC PIK3C2A PIK3CD PIK3R1 PIK3R3 PIP PIP4K2A PIP5K1C PISD PITPNB PITPNM1 PJA2 PKN2 PKP1 PKP3 PKP4 PLA2G15 PLA2R1 PLAA PLAAT3 PLAUR PLCD1 PLD3 PLEKHB2 PLG PLIN2 PLIN3 PLK1 PLP2 PLPBP PLPP2 PLPP3 PLXNA3 PLXNB2 PMCH PMEL PMP2 PMVK PNMT PNPLA2 POLB POLD2 POLD4 POLDIP3 POLE POLG POLR2C POLR2E POLR2G POLR2H POLR2I POLR2J POLR2L POM121L2 POMC POP1 POP7 POU2F2 POU3F2 POU4F1 POU6F1 POU6F2 PPFIA1 PPFIA3 PPIA PPIB PPIE PPIG PPIL2 PPIL6 PPIP5K1 PPM1G PPP1CA PPP1R26 PPP1R3A PPP1R3D PPP1R7 PPP2R1A PPP2R2B PPP2R5C PPP3R1 PPP4C PPP4R1 PPRC1 PPT1 PQBP1 PRB4 PRDX1 PRDX2 PRELID3A PRELP PRF1 PRG4 PRH1 PRIM2 PRKACG PRKAG1 PRKAR2A PRKCA PRKCD PRKCI PRKCZ PRKD2 PRKD3 PRKDC PRLR PRMT2 PRMT3 PROCR PRODH PRODH2 PROX1 PRPF4 PRPF40A PRPF6 PRPS1 PRPS1L1 PRRC1 PRSS12 PRSS23 PRSS53 PRSS8 PRUNE1 PSAP PSEN1 PSEN2 PSG1 PSG3 PSKH1 PSMA1 PSMA4 PSMB3 PSMB4 PSMB6 PSMB7 PSMB8 PSMB9 PSMC3 PSMC4 PSMD11 PSMD2 PSMD5 PSMD8 PSMD9 PTCH1 PTCRA PTGDS PTGER3 PTGES3 PTH2R PTPN1 PTPN11 PTPN18 PTPN4 PTPRD PTPRH PTPRJ PTPRO PTPRR PTPRS PUDP PUF60 PUM2 PVALB PVR PWP2 PYY QSOX1 R3HCC1 R3HDM2 RAB11FIP3 RAB11FIP5 RAB1A RAB22A RAB28 RAB29 RAB30 RAB31 RAB3GAP2 RAB4A RABAC1 RABGGTA RABGGTB RAC1 RACK1 RAD9A RAE1 RAF1 RAG2 RALB RALY RAN RANBP1 RANBP9 RANGAP1 RAP1B RAP1GDS1 RAP2A RAP2B RASGRP2 RASSF8 RBBP4 RBBP7 RBCK1 RBFOX2 RBL2 RBM14 RBM39 RBM4 RBM42 RBM5 RBM6 RBMS3 RBMX2 RBPMS REG1B RELA REM1 REPS2 RER1 RET RETREG3 RFC2 RFC3 RFX3 RGL2 RGP1 RGS10 RGS12 RGS20 RHO RHOA RHOBTB3 RHOC RHOD RHOG RIBC2 RIMBP2 RIMS2 RIN1 RIOK3 RIPOR2 RLF RLN1 RNASE1 RNASE2 RNASEH2B RNF113A RNF114 RNF115 RNF41 RNH1 RNPEP ROBO1 ROCK1 ROM1 RPA1 RPE RPE65 RPH3A RPL10 RPL10A RPL12 RPL14 RPL15 RPL17 RPL18 RPL23 RPL27A RPL28 RPL29 RPL3 RPL35 RPL38 RPL39L RPL4 RPL8 RPLP0 RPLP1 RPN1 RPP14 RPP30 RPS10 RPS14 RPS15 RPS15A RPS16 RPS17 RPS18 RPS19 RPS2 RPS3 RPS5 RPS6KA2 RPS6KA3 RPS9 RPUSD2 RRAGB RRAS RRH RSBN1 RUNX1 RUNX1T1 RUNX2 RYR1 RYR2 RYR3 S100A2 SAFB SAFB2 SAG SAMD14 SAMM50 SAR1A SARDH SART1 SBF1 SCAF11 SCAI SCAMP3 SCAP SCAPER SCARB1 SCGB2A2 SCGN SCN4A SCN8A SCP2 SCRN1 SCYL3 SDC3 SDC4 SDF2 SEC13 SEC14L1 SEC14L5 SEC16A SEC23IP SEC24C SELENOW SEMA3D SEMA7A SEMG2 SENP5 SENP6 SERBP1 SERPINA4 SERPING1 SERPINH1 SERPINI2 SET SEZ6L SF1 SF3A2 SFI1 SFPQ SGCD SGPL1 SGSH SGTA SH3BGRL SH3BP2 SHANK2 SHB SHBG SHC1 SHMT1 SHOX SHROOM2 SIGLEC6 SIVA1 SIX3 SKIC2 SKP1 SLC10A1 SLC10A2 SLC12A1 SLC12A4 SLC15A1 SLC16A3 SLC17A1 SLC17A3 SLC17A7 SLC18A2 SLC18A3 SLC1A2 SLC1A3 SLC1A4 SLC1A5 SLC20A2 SLC22A13 SLC22A3 SLC22A6 SLC24A1 SLC24A5 SLC25A1 SLC25A11 SLC25A13 SLC25A4 SLC25A46 SLC25A6 SLC26A4 SLC29A2 SLC2A4 SLC30A4 SLC35A2 SLC35A3 SLC35B1 SLC38A10 SLC38A6 SLC39A7 SLC46A3 SLC49A3 SLC4A4 SLC67A1 SLC6A1 SLC6A15 SLC6A5 SLC6A8 SLC75A1 SLC7A5 SLC7A8 SLC9A3 SLC9A8 SLCO2A1 SLCO3A1 SLF2 SMAD2 SMAD3 SMAD7 SMARCA2 SMARCC1 SMARCD3 SMG1 SMG5 SMG6 SMG7 SMIM8 SMPD1 SMTN SMURF2 SNAP25 SNRPA SNRPB SNU13 SNX1 SNX13 SNX17 SNX19 SNX3 SNX4 SOCS6 SOD3 SORL1 SOS2 SOX2 SOX30 SP140 SP2 SPAG7 SPAG9 SPAM1 SPATA2 SPATA31C2 SPC25 SPECC1L SPI1 SPINT2 SPOCK3 SPR SPRED2 SPRR1B SPTB SPTBN1 SQLE SQSTM1 SRI SRPK1 SRR SRRT SRSF1 SRSF10 SRSF2 SRSF3 SRSF4 SRSF5 SRSF6 SS18 SSBP1 SSH1 SSR2 SSR4 SSRP1 SST SSX1 ST14 ST3GAL2 ST3GAL5 ST6GAL1 ST7 ST8SIA3 ST8SIA5 STAR STAT1 STAT2 STAT3 STAT5A STAT5B STAT6 STATH STIM1 STK25 STK38 STRAP STRN STX11 STX12 STX16 STX2 STX3 STX4 STX7 STXBP2 SUGP2 SULT1A1 SULT1B1 SUPT20H SUPT4H1 SWAP70 SYCP2 SYDE1 SYF2 SYK SYMPK SYN1 SYNE1 SYNE2 SYNGR2 SYT5 TACR3 TAF10 TAF11 TAF12 TAF13 TAF2 TAF4B TAF5 TAF6L TAGLN2 TAGLN3 TAL1 TAPBP TARBP2 TATDN2 TAX1BP1 TBC1D30 TBC1D9B TBCB TBCD TBCE TBL3 TBPL1 TBR1 TBX1 TBX19 TBX5 TBXA2R TCEAL1 TCF15 TCF20 TCF21 TCF25 TCL1A TCP11L1 TCTN3 TEAD1 TECR TEKT2 TELO2 TENM1 TEP1 TERF2 TERT TESK2 TET3 TEX28 TFAP2B TFAP4 TFCP2 TFDP1 TFF2 TFRC TG TGFA TGFB1 TGFB3 TGM4 TGOLN2 THAP12 THBD THBS1 THBS3 THOC2 THRA TIAL1 TIMM17A TIMP1 TIPARP TJP3 TK1 TK2 TKT TLE5 TLR6 TLX2 TM4SF4 TM7SF2 TM9SF1 TM9SF4 TMBIM6 TMCC2 TMED1 TMED7 TMED9 TMEM106C TMEM109 TMEM11 TMEM147 TMEM184B TMEM186 TMEM63A TMPO TMSB10 TNF TNFAIP1 TNFRSF14 TNFRSF1A TNFRSF25 TNFRSF4 TNIP1 TNK1 TNKS TNN TNNT3 TNP1 TNP2 TNPO1 TNPO2 TNRC6B TOGARAM1 TOMM40 TOP1 TOP3B TOP6BL TOR1A TP53 TP53I11 TP63 TPBG TPD52L1 TPD52L2 TPGS2 TPST1 TRA TRADD TRAF2 TRAF3 TRAF3IP3 TRAF4 TRAFD1 TRAK1 TRAK2 TRAM2 TRAP1 TRAPPC10 TRAPPC12 TRAPPC6A TRD TREX1 TRIAP1 TRIM15 TRIM22 TRIM26 TRIM27 TRIM31 TRIM33 TRIM44 TRIM58 TRIO TRMU TRPC4AP TRPM1 TSC22D3 TSPAN5 TSPAN6 TSPYL1 TSR1 TSR2 TST TTC39A TTLL1 TTLL12 TTPA TUBA3D TUBA4A TUBB3 TUBB4B TUBGCP4 TUFM TUG1 TULP2 TUSC3 TWF1 TXNRD1 TYK2 TYMS TYR TYRO3 UBAP2L UBC UBE2D1 UBE2D2 UBE2D3 UBE2G1 UBE2H UBE2I UBE2M UBE2S UBE3A UBE3B UBE3C UBE4B UBL3 UBN1 UBOX5 UBR4 UBR5 UBTF UBXN1 UBXN4 UCKL1 UGCG UGT2B15 UGT2B17 UGT2B4 UHRF2 ULK1 UNC50 UNC5B UNC93A UQCR11 UQCRC1 UQCRFS1 UROD UROS USF2 USP11 USP12 USP14 USP22 USP34 USP4 USP46 USP9X UTP3 UTY VAMP1 VAMP3 VAMP5 VAMP7 VAMP8 VAPB VARS1 VAT1 VAV2 VCAN VCP VDAC1 VEGFB VGLL4 VHL VIL1 VIP VIPR1 VNN2 VPS39 VPS45 VPS4B VTI1B VWA5A VWF WAPL WASHC5 WASL WBP2 WDHD1 WDR45B WFS1 WHR1 WNT10B WNT11 WNT2 WNT6 WSB2 WWP1 XCL1 XPA XPNPEP2 XRCC1 XRCC2 XRCC3 XRCC5 XRCC6 YBX3 YIF1A YIPF1 YKT6 YPEL1 YWHAB YWHAZ ZBTB20 ZBTB25 ZBTB33 ZBTB48 ZBTB5 ZBTB7A ZC2HC1A ZCCHC24 ZDHHC18 ZER1 ZFHX3 ZFR ZFR2 ZFYVE9 ZKSCAN1 ZKSCAN7 ZMYM3 ZMYND11 ZNF101 ZNF132 ZNF148 ZNF169 ZNF197 ZNF212 ZNF253 ZNF3 ZNF32 ZNF345 ZNF391 ZNF428 ZNF460 ZNF500 ZNF507 ZNF549 ZNF638 ZNF646 ZNF711 ZNF80 ZNF91 ZNHIT1 ZNHIT3 ZNRD2 ZNRF4 ZP2 ZSCAN12 ZW10 ZZZ3

Column: 1756-0500-4-471-S5.XLS-sourceBatch660110-Breast_tumor_state_Ma_X_-J_et_al
Caption: In the total of 7**5**  Additional file 5Table S4. 72 differentially expressed gene sets  Click here for file
Genes (1693): AADAC ABAT ABCA12 ABCB1 ABCB4 ABCC11 ABCC12 ABCC8 ABCD3 ABHD3 ABHD8 ABI3 ABITRAM ABL2 ACAD10 ACAP2 ACBD3 ACE2 ACP4 ACR ACRBP ACRV1 ACSL4 ACTRT3 ACYP2 ADA2 ADAM15 ADAM21 ADAM23 ADAM7 ADAM8 ADAMDEC1 ADAMTS2 ADAMTS6 ADAMTS7 ADAMTSL2 ADAP1 ADGRF5 ADIPOR1 ADORA3 ADRA1A ADRB3 ADRM1 ADTRP AFG3L2 AFM AGPAT3 AGRP AGXT2 AIDA AIM2 AIRE AIRIM AKAP4 AKIRIN2 AKR1B10 ALAD ALG3 ALK ALLC ALMS1 ALOX12 ALOX15 ALOX15B ALPG ALPI ALPK1 ALPP AMELX AMT ANGEL1 ANGPTL3 ANK1 ANKAR ANKH ANKRD28 ANKRD7 ANKS1B ANKS6 ANO3 ANO9 AOAH AP1AR AP1B1 AP3S2 AP4M1 AP4S1 AP5Z1 APC APOA4 APOB APOC1 APOL2 AQP9 AQR ARF1 ARFGEF3 ARHGAP11A ARHGAP33 ARHGAP42 ARHGAP44 ARHGEF1 ARHGEF3 ARMCX5 ARPC2 ARRB2 ARSB ARSD ARVCF ASB4 ASCC1 ASCC2 ASCL2 ASGR1 ASIC4 ATAD3A ATG5 ATP13A2 ATP13A5 ATP1B4 ATP2A3 ATP2B3 ATP5F1C ATP5MJ ATP6V0E1 ATP6V1F ATP6V1G2 ATP8A1 ATPSCKMT AUH AVEN AVP B3GALT1 BAAT BARX1 BCL2A1 BEND3 BEND5 BEST3 BIRC3 BLVRA BMP1 BMP10 BMP3 BMP6 BPIFB1 BPY2 BRAF BRD10 BRD4 BRF1 BRIP1 BTBD6 BTN1A1 BTNL2 BTRC C12orf76 C17orf100 C1QA C1QB C1QC C1orf52 C1orf94 C2orf68 C9orf72 CA10 CA5A CA9 CAB39L CABP5 CACHD1 CACNA1D CACNB4 CADM1 CALB1 CALCA CALD1 CALM1 CALN1 CALY CAMK1G CAMK2B CAMKV CAMTA2 CAPN5 CASD1 CASP2 CASP4 CASP5 CBLN1 CBX2 CBX3 CCDC33 CCDC69 CCDC74B CCDC88A CCIN CCL11 CCL13 CCL18 CCL23 CCL24 CCL27 CCL3L3 CCL4 CCL5 CCL8 CCM2 CCNJ CCR1 CCR5 CCRL2 CD160 CD163 CD2 CD244 CD274 CD2AP CD300C CD320 CD37 CD40LG CD52 CD55 CD63 CD68 CD72 CD74 CD79A CD81 CD99 CDC14A CDC42SE1 CDC50A CDC50B CDC73 CDH15 CDH4 CDH9 CDHR2 CDK12 CDK14 CDK18 CDK5R2 CDK6 CDKL1 CDS2 CDX1 CEACAM19 CEACAM21 CEACAM4 CEL CELA3B CELF4 CEND1 CEP20 CEP290 CEP43 CEP44 CEP57 CERCAM CETN1 CFAP410 CFAP46 CFHR5 CFP CGA CGB5 CGGBP1 CHAT CHCHD10 CHD1L CHDH CHFR CHMP7 CHPT1 CHRNA1 CHRNA2 CHRNB2 CHRNB4 CHRND CHST11 CIP2A CLASP2 CLCA1 CLCA2 CLCA4 CLCN1 CLCN7 CLDN15 CLEC10A CLEC4A CLEC4C CLEC4E CLEC4M CLIP1 CLTA CLTC CLTCL1 CMKLR1 CNGB1 CNMD CNN2 CNNM1 CNTNAP4 COG5 COG6 COL12A1 COL25A1 COL4A3 COL6A2 COQ4 CORO1B COTL1 COX4I2 COX7A2 COX7C CPAMD8 CPLX2 CPNE4 CPXCR1 CREB3L1 CRH CRHR2 CRIM1 CRIP1 CRNN CRX CRYBB1 CRYZ CRYZL1 CSF1R CSHL1 CSNK1E CST9 CST9L CSTPP1 CT55 CTNNA1 CTNND2 CTRC CTSB CTSH CTSL CTSS CUBN CUL4A CX3CR1 CXCL10 CXCL11 CXCL16 CXCL9 CXCR1 CXCR3 CXCR6 CYB561A3 CYFIP2 CYLC2 CYP11A1 CYP17A1 CYP20A1 CYP2A6 CYP2A7 CYP2C19 CYP2S1 CYP2W1 CYP4F11 CYP4F2 CYREN CYRIA CYTH4 DAB2 DAZ1 DBF4B DBN1 DCAF6 DCDC2B DCHS1 DCTN2 DDAH1 DDC DDX51 DDX6 DEF8 DEGS2 DENR DET1 DGKG DGKH DGKI DGKZ DHCR24 DHRS9 DHX16 DIO1 DIRAS1 DISC1 DMAC1 DMC1 DMRTA2 DMXL2 DNAAF11 DNAH3 DNAH7 DNAJB11 DNAJB6 DNAJC11 DNAJC3 DNAJC5B DNASE2B DOK2 DOK3 DOT1L DPEP2 DPP4 DRC7 DROSHA DST DSTYK DTX2 DUSP7 DUT DYNC2H1 DYNC2LI1 DYNLT1 DYSF E2F1 E4F1 EAF2 ECPAS ECSCR EDIL3 EEA1 EFCAB7 EFHC1 EFHD2 EFNB1 EHMT2 EIF1AX EIF2AK2 EIF3K EIF4E2 EIF5A ELAVL1 ELFN2 ELK3 ELL ELMOD1 EMILIN1 EMP3 EN2 ENPEP ENTPD2 ENTPD4 EPB41L1 EPHB2 EPHX1 EPOP EPPIN ERAP2 ERBB2 ERCC1 ERCC2 ERCC6L2 EREG ERI1 ERICH3 ERMN ERN1 ERO1A ERRFI1 ESR2 ESRRB ESS2 ETNK1 EVC EVI5L EVX1 EXOSC4 EYA2 EZR F13A1 F13B F2RL2 FABP2 FAM120AOS FAM135B FAM161A FAM20A FAM3D FAM43A FAM53C FAM78A FANCE FANCM FASTKD4 FATE1 FBXL3 FBXO17 FBXO45 FBXO9 FBXW10 FCGBP FCN1 FCN3 FERMT3 FEV FEZ1 FGF21 FGF7 FGF8 FGL2 FIBCD1 FIRRM FKBP5 FKTN FLII FLT1 FLT3LG FMO1 FNDC3A FNTA FOXD2 FOXJ1 FOXL2 FOXN1 FOXP4 FPGT FPR3 FRMPD3 FRMPD4 FRS2 FSTL5 FUBP1 FUT3 FZD5 FZD6 G3BP1 GABPB2 GABRA2 GABRA3 GABRA5 GABRG3 GABRQ GAD2 GAGE1 GALNT8 GALNT9 GALP GALR1 GAPVD1 GART GATAD2A GBP4 GBP5 GCC2 GCK GCNT7 GDF5 GDI2 GFI1B GFM1 GFRA1 GHITM GIMAP4 GIMAP6 GIP GIT1 GJA4 GJD4 GLB1 GLE1 GLIPR2 GLMN GLRA2 GLRA3 GLRB GM2A GML GNG12 GNG13 GNG3 GNLY GOLGA5 GOLGA7B GOLM2 GON4L GP6 GPR132 GPR137B GPR171 GPR27 GPR45 GPRC5B GPRIN1 GPSM2 GPSM3 GRAMD1B GRB2 GRIA3 GRIN1 GRIN2B GRIN2D GRIP1 GRK6 GSC2 GSKIP GSR GTF2H2 GTF2H5 GUCA1B GUCY2D GUF1 GZF1 GZMA GZMH GZMK GZMM H1-3 H1-6 H2AX H3C11 HAGHL HAND2 HBB HCK HCRT HCST HDAC10 HDAC3 HECW1 HELZ HERC3 HERC4 HESX1 HIC1 HIGD1A HIGD1B HIVEP2 HIVEP3 HLA-B HLA-DMB HLA-DPB1 HLA-G HMGA2 HMGN4 HMHB1 HMOX1 HNF1B HNRNPDL HOMER2 HOOK1 HOPX HOXB13 HOXC10 HOXC11 HOXC4 HOXD12 HOXD8 HPSE2 HRG HRH4 HS3ST2 HSDL2 HSPA14 HSPA1L HSPH1 HTR3A HTR5A HTR6 HTR7 HVCN1 HYAL3 HYDIN IBTK ICA1L ICAM3 ICE2 ICOS IDH2 IDO1 IER5 IFI30 IFNA10 IFNA21 IFNA8 IFNAR2 IFNG IFT25 IFT38 IFT80 IGF2 IGF2R IGFBP7 IHO1 IKBKB IKZF3 IKZF5 IL10 IL10RB IL16 IL17F IL17RD IL18BP IL18RAP IL1R2 IL23A IL26 IL27RA IL2RA IL36B IL4 IL6ST IMPA2 IMPACT ING4 INIP INTS4 INTU IPO8 IQCN IQSEC2 IQSEC3 IRF2BP1 IRF5 ISG20 ITGA2B ITGB2 ITGB3 ITGB3BP ITIH1 ITLN1 ITPRIPL2 JAML KASH5 KAT2B KATNBL1 KAZN KCNA7 KCNAB2 KCNAB3 KCNB2 KCND3 KCNE3 KCNG2 KCNH5 KCNIP4 KCNJ11 KCNJ4 KCNK7 KCNMB2 KCTD14 KCTD15 KCTD4 KDELR2 KDM7A KIAA0232 KIAA1328 KIF20B KIF5A KIF5B KIF5C KIR2DL1 KIR2DL2 KIR2DL4 KIR2DL5A KIR2DS2 KIR2DS4 KIR2DS5 KIR3DL1 KISS1 KLC2 KLF6 KLHL12 KLHL20 KLHL36 KLHL42 KLHL5 KMO KMT2C KNSTRN KPNA4 KRABD4 KRIT1 KRT2 KRT24 KRT28 KRT4 KRT83 KRT85 KRTAP1-3 KRTAP4-11 KRTAP4-3 KRTAP4-4 KRTAP4-8 KRTAP9-4 KRTAP9-9 KYNU L3MBTL4 LAD1 LAMP1 LCE1C LCE2B LCE2D LCN1 LCN12 LCN2 LCOR LCT LDHC LGALS13 LGALS14 LGALS9 LGALSL LGTN LHX1 LIG4 LILRA3 LILRA4 LILRA5 LILRB3 LILRB5 LIMD2 LIME1 LIMK1 LIPE LIX1 LMAN1L LMX1B LONRF2 LPCAT4 LPIN1 LPXN LRCH1 LRFN4 LRIG1 LRIT1 LRP2BP LRP3 LRPAP1 LRRC19 LRRC3 LRRC42 LRRC45 LRRC49 LRRFIP1 LRRFIP2 LRWD1 LTA LUZP1 LUZP4 LY96 LYPD6 MAB21L2 MACROD1 MAEL MAFK MAGEA12 MAGEA8 MAGEA9 MAGEB2 MAGEC2 MAGEH1 MAN2B1 MAP3K11 MAP4K4 MAP7D3 MARCO MATK MBD5 MBNL2 MBOAT2 MBP MBTD1 MCC MCEMP1 MDH2 MEAF6 MED12 MED12L MED21 MEGF9 MEPE METRN METTL22 MFAP3L MFAP5 MFSD2A MFSD8 MGAT1 MGAT2 MGAT4B MGAT5 MGAT5B MGST3 MICAL3 MIER1 MIP MKLN1 MKRN3 MLLT1 MLLT3 MLN MLNR MLXIPL MMP1 MMP17 MMP3 MMP9 MOBP MORC1 MPDZ MPEG1 MPO MPP1 MPRIP MPZL1 MPZL3 MRC1 MRE11 MRO MRPL19 MRPL57 MS4A12 MS4A4A MSH3 MSI2 MSLN MTCL3 MTFMT MTHFD1L MTHFD2 MTHFR MTRES1 MTURN MUC15 MVD MYADM MYBPC2 MYBPC3 MYCBP MYH15 MYH4 MYH9 MYO15B MYO1A MYO1D MYO5A MYO5C MYSM1 MYT1L N4BP2 N4BP2L1 N4BP2L2 N4BP3 NAA11 NAALADL1 NACC1 NAGA NAGK NCAM1 NCF2 NCKAP1L NDFIP1 NDST3 NDUFB2 NDUFB4 NEDD4L NELL2 NENF NES NEU3 NEUROG1 NEUROG3 NFYA NHERF2 NHLRC2 NIN NIPAL3 NIPSNAP3B NKG7 NKX2-5 NLGN4X NLGN4Y NLRC5 NODAL NOX5 NPAS2 NPC2 NPEPL1 NPFFR2 NPL NPPB NPY1R NR1D1 NR5A1 NRBP2 NRG4 NSMF NSUN4 NSUN7 NT5C1A NTN4 NTNG2 NUDT21 NXPE4 NXPH2 NXPH4 NYX OAS2 OAZ2 OBI1 OCM2 ODAD2 OGFRL1 OLFM2 OMA1 OPA1 OPA3 OPRK1 OPRM1 OR1A2 OR2A4 OR2F1 OR52A1 OR7A17 ORAI2 OSBPL2 OSCP1 OTOF OTOR OXCT1 OXR1 P2RY1 P2RY11 P2RY14 P2RY8 PACC1 PACS1 PADI3 PAGE1 PALS1 PANX2 PAPPA2 PARD6G PARK7 PARM1 PARP10 PARP4 PAX4 PBOV1 PCDH11Y PCDH8 PCDHB2 PCDHGC3 PCF11 PCGF1 PCGF2 PCLO PCNP PDCD1 PDCD2L PDCD6 PDE1B PDE3B PDE6A PDE6G PDGFC PDIA2 PDX1 PDYN PDZD4 PDZD8 PEBP1 PEG3 PER3 PES1 PF4 PGLYRP1 PGR PGS1 PHACTR2 PHC3 PHF8 PHKG1 PHLDA1 PI4K2B PIK3R5 PITPNM2 PITPNM3 PKD2L1 PKLR PKN2 PKP2 PLA1A PLA2G12B PLA2G2D PLA2G3 PLA2G5 PLA2G7 PLAAT1 PLCB4 PLCE1 PLD3 PLEC PLEK PLEKHA8 PLEKHB2 PLEKHG4 PLEKHS1 PLGRKT PLIN2 PLK2 PLPP2 PLPPR1 PLTP PLVAP PLXNB3 PLXND1 PNLIPRP1 PNOC POC1B POLA1 POLD3 POLR3G PON1 PON2 POR POU3F4 PPEF2 PPFIA4 PPIP5K1 PPIP5K2 PPM1A PPP1R10 PPP1R14D PPP1R16A PPP1R16B PPP1R18 PPP1R2 PPP1R37 PPP1R7 PPP1R9B PPP4R3B PRAC1 PRAC2 PRAMEF2 PRB3 PRELID1 PRG3 PRH2 PRICKLE3 PRKAA2 PRKCA PRKCI PRKN PRKRIP1 PRM2 PRMT2IP PRODH2 PROM2 PROP1 PRPF18 PRPF38B PRRC2A PRRG2 PRSS21 PRSS50 PRY PSAP PSG6 PSORS1C1 PSORS1C2 PTBP2 PTBP3 PTGDS PTGER3 PTGES2 PTGR3 PTPN7 PTPRH PTPRZ1 PURB PVR PVRIG PWWP2A PYCR3 PYGO1 QKI QPCT QPRT RAB11FIP1 RAB17 RAB18 RAB40B RAB4B RAB8A RAB8B RABEPK RABIF RAD51B RAD54B RALGAPA2 RANBP6 RAP1GAP RAPGEF6 RARRES1 RASA2 RASAL1 RASGEF1C RASGRF1 RASGRP3 RAX2 RBBP4 RBBP8 RBFOX1 RBM15B RBM18 RBM33 RBM41 RC3H1 RCL1 RDH11 RECQL4 REEP2 REG1B REG3A REL REPS1 RFC1 RFC3 RFX3 RGN RGS11 RGS12 RGS19 RHBDF2 RHCG RHD RHOBTB3 RLBP1 RMND5A RNF141 RNF145 RNF149 RNF157 RNF220 RNPC3 RNPEP ROBO4 RPGR RPH3A RPL23 RPL24 RPL27 RPL35A RPL37 RPL37A RPN1 RPN2 RPP21 RPS11 RPS21 RPS23 RPS27 RPS28 RPS29 RPSA RRH RRM2 RSPH14 RSPH3 RTN4IP1 RUBCN RUNDC1 RUNX3 RWDD3 RXRG S100A12 S100A8 S100A9 S1PR2 SASH3 SAXO6 SBSN SCAF1 SCAND1 SCGB2A1 SCML1 SCML2 SCN2B SCN5A SCN7A SCNN1G SCUBE2 SCYL1 SEC22C SEC24D SEC31B SEC61G SEMA4B SEMA6A SEPHS1 SEPSECS SERPINA10 SERPINB10 SERPING1 SERPINH1 SESTD1 SF3B5 SFT2D1 SFTPA1 SGCA SGK2 SGPP2 SGTA SH2B2 SH3BGRL SH3RF1 SHANK2 SHBG SHKBP1 SHMT1 SHMT2 SHOX SIGLEC1 SIGLEC10 SIGLEC12 SIGLEC7 SIM2 SIRPB1 SIRPG SIRT2 SIT1 SIX6 SKP2 SLA SLA2 SLAMF7 SLAMF8 SLC15A3 SLC17A4 SLC18A3 SLC1A1 SLC1A4 SLC1A6 SLC22A16 SLC22A2 SLC22A8 SLC25A21 SLC25A22 SLC25A36 SLC25A40 SLC27A1 SLC27A6 SLC29A2 SLC2A2 SLC2A4 SLC2A5 SLC30A7 SLC31A1 SLC34A1 SLC35C1 SLC36A1 SLC38A1 SLC38A3 SLC41A2 SLC44A1 SLC45A4 SLC47A1 SLC47A2 SLC49A3 SLC67A2 SLC6A11 SLC6A15 SLC6A16 SLC6A7 SLC6A8 SLC7A14 SLC7A5 SLC7A6 SLC7A7 SLCO4A1 SLCO4C1 SLIRP SLIT1 SLITRK2 SLMAP SMAD3 SMAD5 SMURF2 SNCB SNTB1 SNTB2 SNX1 SNX15 SNX24 SOCS1 SOD3 SORBS3 SORCS2 SORT1 SOX13 SP140 SPAG4 SPANXD SPART SPATA6L SPDEF SPECC1 SPEF1 SPG21 SPHK1 SPICE1 SPIN1 SPINK2 SPINT2 SPN SPOCK3 SPP2 SPPL3 SPRN SPRR1A SPTLC2 SPZ1 SQSTM1 SRCAP SRD5A3 SRP19 SS18L2 SSX2IP ST8SIA3 STAB2 STAMBPL1 STARD3 STAT3 STAU2 STC2 STK10 STK11IP STK17B STK31 STK36 STMN4 STRIP2 STRN STS STX1B STX6 STXBP3 SUSD3 SV2B SYCP1 SYCP2 SYMPK SYT3 SYTL1 SYTL4 TAF1A TAF7 TAF9 TAF9B TAOK2 TAP1 TAPBP TAPT1 TAS2R10 TAS2R13 TAS2R3 TAS2R4 TAS2R45 TAS2R7 TAS2R8 TATDN2 TBC1D17 TBCA TBL1XR1 TC2N TCERG1L TCF4 TCFL5 TCTN2 TEF TEKT3 TENM1 TENT4A TENT4B TENT5A TERT TET2 TET3 TEX101 TEX11 TEX13A TEX28 TEX35 TFE3 TFPT TGFBR1 TGM4 TGM7 THAP6 THSD4 TIGIT TIMCC TIMM17A TIPE2 TLNRD1 TM4SF20 TMED2 TMEM120A TMEM128 TMEM132A TMEM132B TMEM139 TMEM176A TMEM176B TMEM183A TMEM230 TMEM248 TMEM40 TMEM52 TMEM69 TMEM86A TMEM91 TMF1 TMPRSS11D TMPRSS3 TNF TNFAIP8 TNFRSF10D TNFRSF11B TNFRSF19 TNFSF8 TNIP3 TNS1 TOM1 TOMM7 TONSL TP73 TPGS1 TPMT TRAM2 TRAPPC14 TRAPPC2L TRAT1 TREM1 TRHR TRIM16 TRIM33 TRIM5 TRIT1 TRMO TRMT10B TRMT44 TRPC5 TRPM1 TRPM3 TRPV2 TRRAP TRUB1 TSC22D3 TSKS TSLIG2 TSLP TSPAN6 TSPY2 TSR2 TSSK2 TTBK1 TTC4 TTI1 TTLL2 TTYH1 TTYH2 TXK TXN TYROBP TYRP1 TYW5 UBASH3B UBB UBC UBE2B UBE2QL1 UBE3D UBFD1 UBR3 UBR4 UBXN10 UEVLD UGT2B15 UGT8 UHRF2 UIMC1 ULBP1 UNC13A UNC13D UNC80 UPB1 UPF1 UPK2 USB1 USF2 USP34 USP35 USP36 USP38 USP40 USP53 USP6 USP9Y UTY VAX2 VPS13B VPS13C VSIG4 VWF WARS1 WASHC2A WASHC2C WDFY4 WDR19 WDR20 WDR26 WDR27 WDR55 WDR62 WDR76 WDR77 WIPF1 WNK4 WNT10A WNT16 WNT4 WNT7B XCL1 XIAP XPNPEP2 XRCC1 XRCC3 XXYLT1 XYLT1 YWHAE ZBTB32 ZC3H15 ZCCHC10 ZCCHC17 ZCCHC4 ZFAND3 ZFYVE19 ZFYVE21 ZIC2 ZMYM2 ZMYND12 ZNF208 ZNF217 ZNF225 ZNF24 ZNF257 ZNF277 ZNF331 ZNF335 ZNF343 ZNF345 ZNF394 ZNF43 ZNF438 ZNF443 ZNF45 ZNF512B ZNF530 ZNF577 ZNF581 ZNF605 ZNF611 ZNF653 ZNF662 ZNF684 ZNF687 ZNF696 ZNF71 ZNF711 ZNF771 ZNF83 ZNF84 ZNF853 ZNRF2 ZRANB2 ZSCAN10 ZSCAN20 ZSCAN30 ZSWIM4
